Paper: PMC9314091
Source: Rummagene, which extracts columns of genes from supplementary tables. Genes are given as human symbols even where the study used another organism, and not in the table's order.

Column: AGE-53-352.nxml--Upstream_regulator
Caption: in the same 12 samples. Likewise, the corresponding p‐values and CCC were obtained (Table **7**)  Technical validation of RNA‐seq results by quantitative PCR (qPCR)Log2 FCCD209SCDDGAT2ELOVL5HBA1ATP6PLA2G10ZSCAN31EFEMP1LGALS3MX2MB1
Genes (5): IFNG PRL MAPK1 IRF7 IL1RN

Column: AGE-53-352.nxml--Master_regulator
Genes (7): IRF7 IFNA2 MAPK1 IL1RN SPI1 PRL MECP2

Column: AGE-53-352.nxml--Participating_regulators
Genes (6): PRL IL1RN IRF7 IFNA2 MAPK1 SPI1
